Paper: PMC6888820
Gene lists read by software from the paper's tables and supplementary files (Rummagene). Names were converted to human gene symbols, whatever the organism studied; row order is not kept.

Column: 41598_2019_Article_54522.nxml--Unnamed_2
Caption: list of the main proteins with their respective biological functions is summarized in Table **3**  The biological function of the main up- and down-regulated proteins in the WD group compared to their controls identified by proteomics—ACSF2ENO3*; PGAM2; HK2PYGMGYS1PDHA1; DLATBCAT2; MCC2*; IVDGOT2ALDH4A1SLC25A12IDH2; ACO2; ALDH5A1NDUFS1; NDUFS2; ETFDHATP5F1ACKMPRDX6; GLO1; GSTM2; GSTO1; GSTZ1PSMB5; PSMA7MYH6
Genes (9): ACSF2, ALDH4A1, ATP5F1A, CKM, GOT2, GYS1, MYH6, PYGM, SLC25A12
